Paper: PMC3570548
Source: Rummagene, which extracts columns of genes from supplementary tables. Genes are given as human symbols even where the study used another organism, and not in the table's order.

Column: pone.0055895.s008.xlsx-Meta-Profiles-Unnamed_15
Caption: genes were class-associated and second by the median normalized fold change (Table 5 and **Table S7**)  ABC/GCB DLBCL Meta-profiles. Shown are the complete lists of genes differentially expressed between ABC and GCB classes across all data sets. The table is divided into ABC and GCB class-associated genes. Shown are the Official Gene Symbol (Gene), the Median normalised fold change (MedianNormFC), the number of data sets (files) in which a gene was differentially expressed (Numfiles), the % of data sets in which the gene was differentially expressed (%GenePresent), followed by the Fold change in expression for each data set individually (GSE10846 divided into CHOP and R-CHOP components). A threshold of ≥6 data sets (NumFiles) was used for inclusion in meta-profiles.(XLSX)  Click here for additional data file
Genes (1842): A4GALT AACS ABCB1 ABCC4 ABCC9 ABHD12 ABI3BP ABLIM1 ABR ACACB ACKR3 ACO2 ACOT8 ACOT9 ACTA2 ACTG1 ACTN1 ACTN2 ACTR10 ACTR1B ACTR2 ACVR1B ACVR2A ACY3 ADAM12 ADAM17 ADAMDEC1 ADAMTS10 ADAMTS12 ADAMTS20 ADAMTS5 ADARB1 ADCK2 ADCK5 ADCY6 ADD2 ADD3 ADGRA2 ADGRA3 ADGRD1 ADGRL1 AEBP1 AFAP1 AFF2 AFF4 AGFG1 AGO1 AIG1 AIM2 AKAP7 AKR1C1 AKT3 ALDH2 ALDOA ALDOC ALKAL2 ALOX5 ALOX5AP ALPK1 ALPK2 AMMECR1L AMOTL2 AMZ2 ANGPTL6 ANK1 ANK3 ANKH ANKLE2 ANKRD13A ANKRD44 ANKRD50 ANKZF1 ANO1 ANOS1 ANTXR1 ANXA1 ANXA2R AP1B1 AP1S2 APAF1 APBA2 APBB2 APLNR APLP2 APOC1 APOE AR ARF3 ARHGAP28 ARHGAP32 ARHGEF10 ARHGEF18 ARHGEF37 ARHGEF40 ARHGEF7 ARHGEF9 ARL14 ARL14EP ARL2BP ARMCX1 ARRDC2 ARRDC4 ASAP1 ASAP2 ASAP3 ASB13 ASH1L ASPH ASPN ATG16L2 ATG4A ATP10D ATP2B1 ATP2C2 ATP5IF1 ATP5MG ATP6AP2 ATP6V1A ATP6V1E1 ATP6V1G2 ATP6V1H ATP7A ATP8A1 ATPAF2 ATRNL1 ATXN1 ATXN10 ATXN3 AUTS2 B3GLCT B4GALT5 BACH2 BAIAP2L2 BANP BASP1 BAZ2B BBX BCAS4 BCL6 BCL7A BDH2 BDKRB2 BEND6 BFSP2 BGN BICC1 BICD1 BICDL1 BICRAL BIRC2 BIRC3 BLCAP BLOC1S6 BMP2K BMP7 BNC2 BNIP3L BPHL BPNT1 BPTF BRIP1 BRWD1 BTBD2 BTN2A1 BTN2A2 BTNL9 C1R C1S C3 C5 CA12 CA8 CABLES2 CACNA2D1 CACNA2D3 CACNB1 CACNB4 CADPS CADPS2 CALD1 CALML4 CAMK1 CAMK2B CAMK2G CAMKK2 CAMLG CAMP CAND1 CAP1 CAPG CARHSP1 CAVIN3 CBFA2T2 CBS CCDC102A CCDC121 CCDC122 CCDC138 CCDC28A CCDC28B CCDC80 CCDC85A CCDC92 CCL11 CCN1 CCN2 CCN4 CCNB2 CCND1 CCND3 CCNE2 CCNG1 CCNG2 CCNI CD180 CD1A CD1E CD22 CD248 CD27 CD2BP2 CD40 CD59 CD81 CD83 CD84 CD86 CD9 CD99 CDC42EP5 CDH11 CDK13 CDK14 CDK17 CDK18 CDK19 CDK2AP2 CDKN2A CDKN2C CDON CDR2L CEBPA CELF6 CENPC CENPM CEP112 CEP126 CEP135 CEP85L CERCAM CERS4 CES1 CGA CGNL1 CHD3 CHFR CHIT1 CHMP3 CHN1 CHRNA1 CHRNA6 CHSY1 CIITA CILP CLCF1 CLDN12 CLEC11A CLEC2D CLGN CLHC1 CLIC2 CLIC4 CLIC6 CLIP2 CLSTN1 CLSTN2 CMC4 CMKLR2 CMPK2 CNIH1 CNN3 CNOT2 CNR1 CNRIP1 CNTRL COA1 COBLL1 COG4 COL10A1 COL11A1 COL12A1 COL13A1 COL14A1 COL16A1 COL18A1 COL1A1 COL1A2 COL3A1 COL4A1 COL4A3 COL4A4 COL5A1 COL5A2 COL6A1 COL6A2 COL6A3 COL8A1 COMP COQ10A CORO2B COX16 CPA6 CPE CPNE3 CPNE5 CPQ CPS1 CR2 CRABP2 CRACD CRACDL CREB3L1 CREB5 CREM CRHBP CRIP1 CRIP3 CRISPLD1 CRISPLD2 CRLF3 CRTAP CS CSF2RA CSNK1A1 CSNK1G2 CSRNP2 CSRNP3 CSRP2 CST1 CSTA CSTB CTBP2 CTDSP1 CTHRC1 CTNND1 CTPS2 CTSK CTTN CUL3 CUL4B CUX1 CUX2 CXCL14 CYB5R3 CYP1B1 CYP27A1 CYP27B1 CYP2E1 CYP39A1 CYP4F12 CYP4V2 CYP7B1 CYRIA CYTH3 CYTH4 DAAM1 DAB2 DACT1 DAZAP2 DCK DCLK1 DCN DDHD2 DDI1 DDIT3 DDIT4 DDR1 DDR2 DDX24 DEF8 DEGS1 DENND10 DENND2B DENND3 DENND5A DEPDC7 DEPTOR DGAT2 DGKD DHRS1 DHX40 DIP2C DIXDC1 DKK2 DLC1 DLGAP1 DNAI4 DNAI7 DNAJB2 DNAJB6 DNAJC10 DNAJC12 DNAJC5B DNASE1 DNER DNM1 DNM1L DNMT1 DOCK9 DOK4 DOK7 DPF3 DPT DPY19L2 DPYD DPYSL2 DPYSL3 DRC10 DRC8 DST DTX1 DUSP10 DUSP4 DYNC1I1 DYNC2H1 DYNLT3 DZIP1 EAF2 EBAG9 EBF1 ECM1 ECM2 EDIL3 EDNRA EEA1 EEIG1 EEPD1 EFEMP1 EFEMP2 EFNA5 EFNB2 EFS EGFL6 EGFR EGR1 EGR2 EHF EIF1 EIF2AK2 EIF2AK3 EIF2B1 EIF3H EIF4EBP2 EIF5A2 ELF1 ELL3 ELOVL2 ELOVL5 EMB EML1 EMP1 EMP2 ENAH ENPP1 ENPP3 ENSA EPB41L2 EPHA1 EPHA3 EPHB3 EPOR EPS15 ERMN ERP44 ESR2 ESRRG ESYT2 EVC EVL EXT1 EYA3 EYA4 EZR F3 F8 FAAH2 FADS3 FAM107B FAM120C FAM13A FAM149B1 FAM167A FAM171A1 FAM171B FAM20B FAM3A FAM3C FAM53B FAM81A FAM8A1 FAP FAS FAT1 FBLN1 FBLN2 FBLN5 FBN1 FBP1 FBRSL1 FBXL5 FBXL7 FBXO11 FBXO3 FBXO30 FBXO32 FBXW12 FCRL1 FDPS FERMT2 FGD5 FGD6 FGF13 FGF14 FGFR1 FGFR1OP2 FGFR2 FHOD3 FIBIN FKBP10 FKBP15 FLNB FLOT1 FLRT2 FMNL3 FMO1 FN1 FNDC1 FNDC3B FNTA FOS FOXN3 FOXO3 FOXO6 FPR3 FRMD6 FRY FSCN1 FSTL1 FUNDC1 FYTTD1 FZD7 FZD8 G0S2 GABARAPL1 GABARAPL2 GABPB2 GADD45A GADD45G GAL3ST4 GALNT14 GAMT GAPDH GAPT GAREM1 GARRE1 GAS1 GAS2L1 GAS2L3 GAS7 GATAD2B GBA3 GCHFR GCNT1 GCNT2 GCSAM GDPD3 GDPD5 GEM GET1 GFOD1 GFPT2 GGA2 GGNBP2 GGPS1 GGT5 GIT2 GJA1 GLA GLI3 GLIPR1 GLIS2 GLRA3 GLT8D2 GNA11 GNA13 GNAL GNG12 GNG7 GNG8 GNRH1 GOLGA3 GOLPH3L GPC2 GPC4 GPNMB GPR132 GPR137B GPR153 GPR157 GPR176 GPR18 GPR82 GPX8 GRAMD1C GRAMD4 GRID1 GSE1 GSN GSTA4 GSTK1 GSTM3 GSTP1 GTF2IRD1 GUCY1A1 GUCY1B1 GULP1 GXYLT2 H1-10 H2AZ2 HACD2 HAGHL HAS1 HBEGF HCFC2 HCN3 HDAC1 HDDC2 HEBP1 HECA HECW2 HEG1 HEMGN HERC3 HEXD HEY1 HGSNAT HIF1A HIP1R HLA-DOB HLA-DPB1 HLA-DQB2 HMCN1 HMGN1 HMGN5 HMHB1 HNMT HNRNPU HOPX HOXA2 HOXA3 HOXA4 HOXA6 HOXA7 HS2ST1 HS3ST3A1 HSD17B12 HSDL2 HSPA12A HSPB1 HSPB8 HTR2B HTR3A HTRA1 HUS1 HVCN1 HYCC1 IARS2 ICA1 ICOSLG ID4 IDS IER2 IFI30 IFIH1 IFT70A IGBP1 IGDCC4 IGF1 IGFBP2 IGFBP6 IGFBP7 IGSF10 IKBKE IL11 IL11RA IL12RB1 IL13RA1 IL18 IL1R1 IL22RA2 IL23A IL4R ILDR1 IMP4 INF2 ING4 INHBA INPP5A INSR IRAG2 IRAK2 IRF8 IRGQ IRS1 ISLR ITGA11 ITGA5 ITGAD ITGAM ITGAV ITGAX ITGB1 ITGB2 ITGB5 ITGBL1 ITIH3 ITK ITPKB ITPR3 ITPRIPL2 ITSN2 IZUMO4 JAG1 JAKMIP2 JCAD JCHAIN JOSD1 JUP KANK1 KANK2 KANSL1L KAT6B KATNAL1 KBTBD11 KCMF1 KCND1 KCNH8 KCNJ1 KCNJ8 KCNK12 KCNMA1 KCNMB4 KCNN2 KCNN3 KCTD11 KDELR3 KDM1B KDM2B KDM3A KDM7A KEL KIAA0930 KIAA1549L KIAA1755 KIF3A KIF3B KIF5C KIFAP3 KITLG KLC1 KLF10 KLF12 KLF7 KLHDC2 KLHDC8B KLHL15 KLHL22 KLHL24 KLHL35 KLHL5 KLHL6 KLRK1 KMO KPNB1 KRABD4 KRCC1 KYNU LAGE3 LAMA4 LAMB1 LAMB2 LAMC1 LAMP2 LAMP3 LANCL1 LAPTM4A LAT2 LBR LCAT LCK LCMT2 LCOR LGALS1 LGALS3BP LGI2 LHFPL2 LHFPL6 LHPP LHX8 LIMA1 LIMCH1 LIMS1 LIMS2 LIPT1 LMF1 LMNA LMO2 LMO4 LMO7 LNPK LOXL1 LOXL2 LPAR1 LPAR2 LPIN1 LPP LPXN LRCH3 LRFN5 LRG1 LRIG3 LRP1B LRRC15 LRRC32 LRRC37A3 LRRC4 LRRFIP1 LRRK1 LSAMP LSM10 LSM14A LTB LTBP1 LTBP2 LUM LXN LY75 LY86 LY9 LYL1 LYPD1 LYPD3 LYPD6B LYPLAL1 LYST LZTS1 MAB21L1 MACC1 MACF1 MACROH2A1 MACROH2A2 MADCAM1 MAFF MAGED1 MAGED2 MAML3 MAOB MAP1A MAP1B MAP1LC3B MAP2 MAP2K1 MAP2K2 MAP3K12 MAP3K7 MAP4K2 MAP4K3 MAP4K4 MAPDA MAPK10 MAPK13 MARCKSL1 MARF1 MARK1 MARVELD1 MAST2 MAST3 MBD6 MBNL2 MBOAT2 MC1R MCC MCUB MDH1 MDM2 MEAK7 MECP2 MEF2C MEGF6 MEIS1 METAP2 MFAP2 MFAP4 MFGE8 MFHAS1 MGAT3 MGAT4A MGAT5 MGMT MGST2 MICAL2 MICAL3 MICALL2 MIEF2 MIER2 MILR1 MKLN1 MKNK2 MKRN1 MLC1 MLF1 MME MMP11 MMP13 MMP14 MMP19 MMP2 MMP20 MMP7 MMP9 MMUT MOAP1 MOB1B MOB3A MORC4 MOSPD2 MPC1 MPC2 MPDZ MPRIP MRC2 MROH2A MS4A14 MSH6 MSN MSRB2 MSRB3 MST1R MSX1 MTA3 MTARC2 MTCL2 MTERF4 MTF2 MTFR1 MTMR9 MTR MTUS1 MUC16 MUCL3 MXD3 MXD4 MXRA5 MXRA8 MYADM MYBL1 MYCBP2 MYEF2 MYEOV MYH11 MYH9 MYL6 MYLIP MYLK MYO1B MYO1C MYO1E MYO3B MYO9A MYRIP N4BP3 NAA38 NALF1 NANS NAP1L1 NAP1L3 NARF NAT1 NAV2 NBPF1 NBPF10 NCALD NCF4 NCKAP1 NCKAP5 NCOA2 NCOA7 NCS1 NDN NDUFAF6 NDUFB11 NDUFB2 NEBL NECAB3 NECAP1 NECTIN3 NEDD4L NEIL1 NEK6 NELL2 NEMP1 NEO1 NET1 NF1 NFIA NFIB NFU1 NHS NIBAN1 NKX6-3 NLK NLRC3 NLRP11 NLRP4 NMRK1 NNMT NOTCH3 NOTCH4 NOX4 NPAS2 NPFF NPIPB3 NPNT NPY NQO2 NR1H3 NR3C1 NR4A1 NRBP2 NRGN NRIP1 NRP2 NSD3 NT5DC4 NT5E NTF3 NTM NTRK2 NUAK1 NUB1 NUCB2 NUDCD3 NUDT10 NUDT11 NUMB NUMBL NUP62CL NUPR1 NVL NXN OAT OFD1 OGFRL1 OGG1 OGN OLA1 OLFML1 OLFML3 OLR1 OR2T3 OR7E24 ORM1 OSBPL3 OSBPL8 OTUD1 OTULIN P2RY12 P2RY8 PACS1 PACS2 PACSIN1 PADI2 PAG1 PAIP2 PALD1 PALLD PAM PANK1 PAPLN PAPOLG PAPSS2 PAQR8 PARD3 PARN PARP1 PARVA PASK PAWR PAX6 PBX1 PBX4 PCBP2 PCDH18 PCDH7 PCDHB10 PCDHGA1 PCDHGA3 PCDHGA4 PCDHGA8 PCDHGB4 PCDHGB5 PCDHGB7 PCDHGC3 PCDHGC4 PCDHGC5 PCED1B PCGF2 PCM1 PCMT1 PCOLCE PCYOX1 PCYOX1L PDE4D PDE4DIP PDE6D PDE8B PDE9A PDGFC PDGFD PDGFRA PDGFRL PDIA3 PDK1 PDK3 PDLIM2 PDLIM3 PDLIM4 PDPN PDXK PDZD11 PDZRN3 PDZRN4 PEA15 PER2 PEX16 PEX5 PFKFB3 PFKL PHF1 PHF10 PHF6 PHLDA3 PHLPP1 PHYH PI4KA PID1 PIGT PIK3C2B PIK3CG PIK3IP1 PIK3R1 PILRB PIN4 PINK1 PIP PIP4K2A PIP5K1C PISD PITPNC1 PKD2 PKDCC PKHD1L1 PKIA PKIB PKNOX1 PLA2G10 PLA2G6 PLA2G7 PLA2R1 PLAG1 PLAU PLAUR PLCG1 PLEKHA5 PLEKHA8 PLEKHF2 PLEKHO2 PLIN2 PLIN3 PLK2 PLOD2 PLPP3 PLS3 PLSCR4 PLXDC1 PLXNB2 PLXND1 PMEPA1 PMM1 PMP22 PNKD PNPLA7 PNPLA8 PNRC1 PODN PODNL1 PODXL POGZ POLD4 POLR3GL PON2 POSTN POU2F1 POU6F1 PPFIA2 PPFIBP1 PPIC PPIL2 PPIP5K1 PPM1A PPM1F PPM1H PPM1N PPME1 PPP1R13B PPP1R18 PPP1R1C PPP1R7 PPP2CA PPP2R2A PPP2R3A PPP3CB PPP6R2 PRAF2 PRAG1 PRDX1 PRELP PRICKLE2 PRKAB1 PRKAB2 PRKACB PRKAR2B PRKCA PRKCD PRKCE PRKCH PRKD2 PRKRA PRKRIP1 PRMT2 PROM1 PRPSAP2 PRRG1 PRRX1 PRSS23 PSD3 PSEN2 PSIP1 PSMA8 PSMD9 PSRC1 PTAFR PTCH1 PTGDS PTGFRN PTGIR PTGIS PTGS1 PTK2 PTK2B PTN PTP4A2 PTPN18 PTPRD PTPRN2 PTPRS PTS PTTG1 PTTG1IP PUS10 PVRIG PWWP2A PXDC1 PXDNL PXK QPCT QPRT QSOX2 QTGAL R3HDM2 RAB11FIP1 RAB11FIP4 RAB13 RAB14 RAB2A RAB35 RAB3A RAB3GAP1 RAB3GAP2 RAB4B RAB6B RAB9A RABAC1 RABGAP1L RAC1 RAD17 RAD52 RALGDS RAMP1 RANBP2 RAP1B RAP2A RAPGEF5 RAPH1 RARRES2 RASA3 RASGEF1B RASL10A RASL11A RASL11B RBBP7 RBFOX2 RBM12 RBM6 RBM8A RBMS2 RBPMS2 RCAN2 RCAN3 RCN3 RCOR1 RCOR3 RDM1 RECK REEP1 REL REPS2 RETREG1 RFK RFTN1 RGCC RGL2 RGS1 RGS13 RGS16 RGS2 RGS3 RGS5 RGS7 RGS8 RGS9 RHOBTB1 RHOBTB2 RHOG RHOT1 RIN2 RIPK2 RMDN1 RNF122 RNF135 RNF144A RNF145 RNF170 RNF180 RNF19B RNFT2 RNGTT ROBO1 ROCK2 ROR1 RPL21 RPL31 RPRD1B RPRD2 RPRM RPS20 RPS28 RRAD RRAGA RRAS2 RRM2B RSPO3 RSU1 RTN1 RTN2 RUFY3 RYR2 S100Z S1PR2 SAMD12 SAMD4A SAP130 SATB1 SATB2 SAXO6 SBF1 SBF2 SCAF4 SCARA5 SCARB1 SCD5 SCIMP SCPEP1 SDC2 SDC4 SDCCAG8 SDK1 SDR16C5 SEL1L3 SELENOM SELENOO SEMA3C SEMA5A SEPTIN10 SEPTIN8 SEPTIN9 SERINC2 SERINC5 SERPINA9 SERPINB1 SERPINB9 SERPINE2 SERPINF1 SERPINH1 SERTAD4 SESTD1 SETD7 SFRP2 SFRP4 SGCB SGCD SGF29 SGK1 SGPL1 SH2B2 SH3BGRL SH3BP4 SH3D19 SH3KBP1 SH3RF3 SHANK2 SHB SHISAL1 SHROOM2 SHROOM3 SIAH2 SIGLEC15 SIM1 SIX1 SIX2 SKP1 SLAMF1 SLAMF8 SLC10A3 SLC12A2 SLC12A8 SLC15A2 SLC15A4 SLC16A6 SLC1A1 SLC1A3 SLC22A3 SLC24A3 SLC25A1 SLC25A25 SLC25A27 SLC25A37 SLC25A42 SLC25A5 SLC29A3 SLC2A10 SLC30A4 SLC35D1 SLC35E3 SLC36A4 SLC38A6 SLC39A13 SLC44A5 SLC46A3 SLC4A8 SLC6A16 SLC7A11 SLC7A6 SLC7A7 SLC9A6 SLC9A8 SLCO3A1 SLIT2 SLITRK6 SLK SMAD1 SMAD3 SMAD5 SMAD7 SMAP1 SMARCA4 SMOX SMURF2 SMYD3 SNAI2 SNAP23 SNCA SNCAIP SNED1 SNTA1 SNTB2 SNX22 SNX29 SNX33 SNX7 SNX8 SOBP SOCS1 SORCS2 SORL1 SOWAHC SOX9 SPAG1 SPAG16 SPARC SPATS2 SPECC1L SPHK1 SPI1 SPINK2 SPIRE2 SPOCK1 SPON1 SPPL2B SPRED2 SPSB1 SPTAN1 SPTLC2 SREBF2 SRGAP1 SRP9 SRPX2 SRSF11 SSBP2 SSBP3 SSPN SSTR2 ST18 ST3GAL6 STAC3 STAG3 STAMBP STAP1 STARD13 STAT5B STK17A STK17B STK36 STK38 STK39 STK40 STRBP STS STX12 STX4 STXBP1 STXBP6 SULF1 SULT1A1 SULT1A2 SULT1C2 SUMO3 SUOX SUSD2 SUSD3 SUSD6 SVIL SWAP70 SWSAP1 SYAP1 SYBU SYNC SYNDIG1 SYNE1 SYNE2 SYNE4 SYNGR1 SYNGR2 SYNJ2 SYNJ2BP SYPL1 SYT1 SYT11 SYTL4 TACC1 TAF12 TAF7 TAGLN TANC1 TASOR2 TAX1BP3 TBC1D12 TBC1D16 TBC1D2 TBC1D2B TBC1D4 TBC1D8B TBCA TBCC TBL1X TBPL1 TBX3 TCEA2 TCTN1 TDRD6 TEAD1 TERF2 TERF2IP TESK2 TEX9 TFAP2E TFB1M TFEB TFEC TFPI2 TGFB1I1 TGIF2 THBS2 THBS3 THSD4 THY1 TIAM2 TIMP1 TIMP3 TIPRL TJP1 TLR5 TM7SF3 TMC6 TMCC1 TMED8 TMEM108 TMEM119 TMEM123 TMEM131L TMEM132B TMEM14C TMEM150C TMEM156 TMEM161A TMEM200A TMEM204 TMEM255A TMEM45A TMEM47 TMEM51 TMEM52B TMEM98 TMOD2 TMTC3 TMX4 TNFRSF12A TNFRSF13C TNFRSF9 TNKS TNN TNS1 TOB1 TOB2 TOMM20 TOR3A TOX TP53INP1 TPBG TPCN1 TPCN2 TPD52 TPD52L1 TPM1 TPSAB1 TPST1 TPST2 TRA2A TRABD TRAF3IP2 TRAM1L1 TREM1 TRIB2 TRIM11 TRIM16 TRIM26 TRIM38 TRIM73 TRIM8 TRIM9 TRIOBP TRIP10 TSC22D1 TSC22D3 TSKU TSPAN11 TSPAN12 TSPAN15 TSPAN6 TSPYL5 TTC13 TTC3 TTC9 TTLL3 TUBA1A TUBB2A TUBB3 TUG1 TULP4 TUSC1 TVP23A TWIST2 TXNDC16 TXNIP U2AF1 UACA UBE2A UBE2E1 UBE2H UBE2J1 UBE2R2 UBQLN2 UBR3 UBR7 UBXN1 UCHL1 UGGT1 UGP2 ULBP2 UMODL1 UNC5B UNK UPP1 UQCRB USP11 USP12 USP2 USP20 USP22 USP30 USP34 USP49 USP53 USP54 USP6NL USP7 USP9X VAMP1 VASH1 VCAN VCF2 VCL VCPIP1 VEGFC VEZF1 VEZT VGLL3 VGLL4 VMA22 VNN2 VPREB3 VPS13A VPS37C WASL WBP1L WDPCP WDR33 WDR44 WDR91 WDTC1 WEE1 WIPF1 WIPF3 WIPI2 WLS WNT2 WNT5A WWTR1 XG XKRX XPC XYLT1 YAP1 YPEL1 YWHAB ZBTB20 ZBTB38 ZBTB43 ZBTB8A ZC2HC1A ZC3H6 ZCCHC10 ZCCHC14 ZCCHC24 ZCCHC7 ZDBF2 ZDHHC11 ZDHHC14 ZFAND4 ZFAND6 ZFHX3 ZFHX4 ZFP36L1 ZFPM2 ZFYVE16 ZHX2 ZHX3 ZMAT1 ZMYM1 ZNF106 ZNF185 ZNF25 ZNF250 ZNF251 ZNF286A ZNF287 ZNF302 ZNF318 ZNF334 ZNF337 ZNF354A ZNF423 ZNF43 ZNF430 ZNF44 ZNF443 ZNF462 ZNF467 ZNF503 ZNF521 ZNF581 ZNF608 ZNF652 ZNF70 ZNF703 ZNF711 ZNF763 ZNF80 ZNF821 ZPBP2 ZSCAN16 ZSWIM3

Column: pone.0055895.s003.xlsx-Wright-Wright_classifier_genes_or_ID_shown_with_Those_used_in_LMT_J48_RF100_SMO_classifier_are_shown_in_bold
Caption: Dave 10, 20, 50, 100 and 185; All 10, 20, 50, 100 and 185 (**Table S2**)  Classifier genes. This table lists the original Wright et al. classifier genes and their cell of origin class association. Genes used in classifier development are shown in bold, asterisks identify Lymphochip features for which an official gene symbol was not identified. The GeneSelections work sheet shows the extended classifier gene sets which were generated and analysed (Figure 1. step 3).(XLSX)  Click here for additional data file
Genes (21): BCL6 BLNK BMF CCND2 DENND3 ENTPD1 ETV6 FOXP1 FUT8 IL16 IRAG2 IRF4 ITPKB LMO2 MME MYBL1 NEK6 PIM1 PTPN1 SERPINA9 SH3BP5

Column: pone.0055895.s003.xlsx-GeneSelections-Wright10
Genes (10): BCL6 CCND2 ENTPD1 FOXP1 FUT8 IRAG2 ITPKB LMO2 MME SERPINA9

Column: pone.0055895.s003.xlsx-GeneSelections-Wright5
Genes (5): ENTPD1 FOXP1 FUT8 MME SERPINA9

Column: pone.0055895.s003.xlsx-GeneSelections-Dave185
Genes (182): ADTRP AHNAK AHR ALOX5 ANAPC15 ARHGAP19 ARHGEF18 ARPC1B ATP6V0E1 ATXN1 AUTS2 BACH2 BATF BATF3 BCL2A1 BCL6 BLNK BMP7 BUB1B BYSL CACYBP CASP8 CBX2 CCL17 CCNB2 CCND1 CCND2 CCR7 CD320 CD40 CD44 CD58 CD83 CDC25B CDC6 CDC7 CDK13 CDK4 CDKN2C CFLAR CKS1B CLIP2 CSTF3 CTSH CXCR3 CYB5R2 DENND3 DEPDC1 DHFR DOCK10 DUT EBI3 ENTPD1 ETV6 FAS FNBP1 FUBP1 FUT8 GGT1 GJC1 GLO1 GLRX5 GMNN GNA13 GNL3 GRSF1 HCK HDAC2 HDGF HIP1R HLA-E HLA-F HLA-G HMGB1 HNRNPAB HNRNPU ICAM1 ICOSLG ID3 IL10RA IL16 IL18 IL2RG IL6R IRAG2 IRF4 ITGB2 ITPKB ITPR3 JAK2 JAK3 KYNU LCP2 LIMD1 LMO2 LRPPRC LTBP1 LY75 MAP3K4 MAP3K8 MAPKAPK5 MATR3 MAZ MDFIC MIF MME MRPS2 MSH6 MYC NDC1 NECAP2 NOLC1 NOP56 NREP NSD2 NT5DC2 NUDT21 NUDT6 NUP205 OXCT1 PIM1 PIM2 PNN POLE3 PPP1R14B PRR11 PTGIR PTPN1 PTTG1 RAB29 RALBP1 RANBP1 RASGRF1 RBFOX2 RFC3 RFC4 RGCC RIN2 RUBCNL SAMSN1 SBNO2 SEMA7A SFPQ SGK1 SH3BP5 SLA SLAMF1 SLC35E3 SMARCA4 SNRPA1 SNX11 SRPK1 SSBP2 ST3GAL5 STAT3 TAPT1 TCF3 TCL1A TERT TLR1 TLR2 TMBIM6 TMEM97 TNFAIP3 TNFRSF1B TNFSF10 TOP1 TP63 TPP1 TRAF1 TRIP13 TTK TTLL12 UBE2S UCK2 VOPP1 VPREB3 VRK1 WDR19 YTHDF1 ZSWIM8 ZWILCH

Column: pone.0055895.s003.xlsx-GeneSelections-Dave100
Genes (98): ADTRP AHNAK AHR ALOX5 ANAPC15 ARHGAP19 ARHGEF18 ARPC1B ATP6V0E1 ATXN1 AUTS2 BACH2 BATF BATF3 BCL2A1 BCL6 BLNK BMP7 BUB1B BYSL CACYBP CASP8 CBX2 CCL17 CCNB2 CCND1 CCND2 CCR7 CD320 CD40 CD44 CD58 CD83 CDC25B CDC6 CDC7 CDK13 CDK4 CDKN2C CFLAR CKS1B CLIP2 CSTF3 CTSH CXCR3 CYB5R2 DENND3 DEPDC1 DHFR DOCK10 DUT EBI3 ENTPD1 ETV6 FAS FNBP1 FUBP1 FUT8 GGT1 GJC1 GLO1 GNA13 GNL3 HCK HDAC2 HIP1R ICOSLG IL10RA IL16 IRAG2 IRF4 ITGB2 ITPKB JAK2 LCP2 LIMD1 LMO2 LTBP1 LY75 MIF MME MSH6 NOLC1 NT5DC2 PIM1 PIM2 PTTG1 RAB29 RASGRF1 RBFOX2 RFC4 RUBCNL SGK1 SH3BP5 SLA SLAMF1 SSBP2 VOPP1

Column: pone.0055895.s003.xlsx-GeneSelections-Dave50
Genes (49): ADTRP AHNAK AHR ALOX5 ANAPC15 ARHGEF18 AUTS2 BACH2 BATF BATF3 BCL6 BLNK BMP7 CCND2 CCR7 CD44 CD83 CDC6 CFLAR CLIP2 CYB5R2 DENND3 DOCK10 ENTPD1 ETV6 FUT8 GNA13 GNL3 HIP1R ICOSLG IL16 IRAG2 IRF4 ITPKB LIMD1 LMO2 LY75 MME MSH6 PIM1 PIM2 RAB29 RASGRF1 RUBCNL SH3BP5 SLA SLAMF1 SSBP2 VOPP1

Column: pone.0055895.s003.xlsx-GeneSelections-Dave20
Genes (20): AUTS2 BATF BCL6 CCND2 CYB5R2 DENND3 DOCK10 ETV6 FUT8 IRAG2 ITPKB LIMD1 LMO2 MME PIM1 PIM2 RAB29 RUBCNL SH3BP5 SSBP2

Column: pone.0055895.s003.xlsx-GeneSelections-Dave10
Genes (10): BATF BCL6 CYB5R2 FUT8 ITPKB LMO2 MME PIM2 SH3BP5 SSBP2

Column: pone.0055895.s003.xlsx-GeneSelections-All185
Genes (166): ABHD17C ABLIM1 ADPGK ADTRP AGFG1 ARHGEF3 ARID3A ARID3B ASB13 ATP6V1E2 AUTS2 BATF BCL2 BCL2L10 BCL6 BICD1 BICDL1 BLNK BMF BPGM BPNT1 BSPRY BTBD19 BTLA CCDC50 CCND2 CD1A CD44 CDHR3 CHST2 CPNE3 CREB3L2 CYB5R2 CYP39A1 DCTD DENND3 DIP2C DNAJC10 DOCK10 DRC10 EEPD1 EHHADH ELF1 ELL2 ENTPD1 ERP29 ETV6 FA2H FAM171A1 FAM53B FAM78B FBLN5 FBXL7 FBXO11 FCRL5 FGD6 FNBP1L FOXP1 FSD1L FUT8 FYTTD1 GAB1 GARRE1 GDPD5 GFOD1 GNL3 GPR183 HDAC1 HEMGN HIP1R HOOK1 HS2ST1 HSP90B1 ICOSLG IER2 IGSF3 IL12A IL16 IL17RB ILDR1 IRAG2 IRF4 IRS1 ITPKB IVNS1ABP JADE3 KCNA3 KCNH8 KCNJ1 KCNK12 KIAA1217 KIAA1549L KIF13B KLF12 KLHL21 KLHL5 LANCL1 LHFPL2 LIMD1 LMO2 LPIN2 LYAR LYPD6B MAPK10 MARCKSL1 MEF2C MME MMP20 MOCOS MPEG1 MTARC2 MYBL1 NFKBIZ NR3C1 PALD1 PARP15 PDE9A PDK3 PIM1 PIM2 PLBD1 PPP1R1C PTK2 RAB29 REL RETREG1 RIOX2 RRAS2 RUBCNL S1PR2 SACS SERPINA9 SH3BP5 SLAMF1 SLC12A8 SLC1A1 SLC25A27 SLC38A5 SMC6 SOX9 SPAG16 SPINK2 SSBP2 SSBP3 STAG3 STAMBPL1 STS SUB1 SYTL4 TASOR2 TCF19 TCF4 TCTN3 TENT5C TNFRSF13B TOB2 TRAM2 TTC9 ULK2 VOPP1 ZBTB32 ZFAND4 ZNF318 ZNF385C ZNF608 ZPBP2

Column: pone.0055895.s003.xlsx-GeneSelections-All100
Genes (89): ABHD17C ADTRP ARHGEF3 ARID3A ARID3B ASB13 ATP6V1E2 AUTS2 BATF BCL2L10 BCL6 BICD1 BMF BPNT1 BSPRY CD1A CD44 CDHR3 CREB3L2 CYB5R2 CYP39A1 DCTD DENND3 DNAJC10 DOCK10 EEPD1 ENTPD1 ETV6 FAM171A1 FCRL5 FOXP1 FUT8 GFOD1 HDAC1 HEMGN HS2ST1 HSP90B1 IRAG2 ITPKB JADE3 KCNH8 KCNJ1 KCNK12 KIAA1217 KLHL5 LANCL1 LIMD1 LMO2 LYPD6B MAPK10 MARCKSL1 MME MPEG1 MTARC2 MYBL1 NFKBIZ PALD1 PDE9A PIM1 PIM2 PPP1R1C RAB29 RETREG1 S1PR2 SACS SERPINA9 SH3BP5 SLC1A1 SLC25A27 SLC38A5 SPINK2 SSBP2 SSBP3 STAG3 STAMBPL1 SYTL4 TASOR2 TCF19 TCF4 TCTN3 TENT5C TNFRSF13B TOB2 TRAM2 TTC9 VOPP1 ZBTB32 ZFAND4 ZNF608

Column: pone.0055895.s003.xlsx-GeneSelections-All50
Genes (44): ABHD17C ARID3A ASB13 ATP6V1E2 AUTS2 BATF BCL2L10 BMF CD1A CD44 CREB3L2 CYB5R2 CYP39A1 DOCK10 ENTPD1 ETV6 FOXP1 FUT8 HDAC1 JADE3 KCNH8 LIMD1 LMO2 MAPK10 MARCKSL1 MME MTARC2 MYBL1 PALD1 PDE9A PIM1 PIM2 PPP1R1C SERPINA9 SH3BP5 SPINK2 SSBP2 STAG3 SYTL4 TCF19 TENT5C TNFRSF13B TTC9 ZBTB32

Column: pone.0055895.s003.xlsx-GeneSelections-All20
Genes (18): ARID3A ASB13 BCL2L10 CYB5R2 CYP39A1 ENTPD1 FOXP1 JADE3 LMO2 MME MYBL1 PIM1 PIM2 SERPINA9 SSBP2 SYTL4 TENT5C TNFRSF13B

Column: pone.0055895.s003.xlsx-GeneSelections-All10
Genes (10): ARID3A ASB13 FOXP1 JADE3 LMO2 MME SERPINA9 SSBP2 SYTL4 TNFRSF13B
